Paper: PMC5413029
Gene lists read by software from the paper's tables and supplementary files (Rummagene). Names were converted to human gene symbols, whatever the organism studied; row order is not kept.

Column: pone.0176780.s010.docx-0-Candidate_genes
Caption: Mb was identified as under putative selection in the Belclare, Beltex and Texel populations (**S1 Table**)  Runs of homozygosity hotspots within each breed, as defined as the top 1% of SNPs that occurred in a ROH.(DOCX)  Click here for additional data file
Genes (10): EBF2 EGR1 ASIP EDN3 TRHDE GPX3 MSTN FOXO3 NTRK2 RELN
